Gene lists read by software from the paper's tables and supplementary files (Rummagene). Names were converted to human gene symbols, whatever the organism studied; row order is not kept.

Genes (19): SOAT1, FASTK, GHR, ANXA11, NUCLEOLIN, FGB, GRIN1, SOX9, AMH, PCK1, CPD, CD4, ODC1, GH1, ENO1, MSTN, LDHB, LCAT, CRYAB
Column: pone.0031972.s002.docx-0-Locus
Caption: annealing temperature of 58°C and 45 cycles (primer sequences are available in Supporting Information, **Table S1**)  Primers used for amplifying 22 non-coding loci in gadwalls. (DOCX)  Click here for additional data file

Paper: PMC3285185
